Paper: PMC9035178
Gene lists read by software from the paper's tables and supplementary files (Rummagene). Names were converted to human gene symbols, whatever the organism studied; row order is not kept.

Column: 41420_2022_1029_MOESM4_ESM.docx-0-Gene_name
Caption: Biosystems and calculated by the 2−ΔΔCt approach. All primers are shown in Supplementary Table **3**  Supplementary table 3
Genes (9): HMGCL, ALDH6A1, ACADS, BCKDHB, SDSL, ANGPTL4, ABAT, IL4I1, BCKDHA
